Paper: PMC6890746
Gene lists read by software from the paper's tables and supplementary files (Rummagene). Names were converted to human gene symbols, whatever the organism studied; row order is not kept.

Column: 41598_2019_54845_MOESM2_ESM.xlsx-DE_PCGs_combined_analysis-Unnamed_1
Caption: By comparing expression patterns between CCMs (n = **1**)  Supplementary data 1
Genes (2172): AADAT ABAT ABCA1 ABCA2 ABCA3 ABCA5 ABCC1 ABCC12 ABCC3 ABCD1 ABHD15 ABHD5 ABI2 ABI3 ABI3BP ACAP1 ACBD7 ACE ACP5 ACSL1 ACSL6 ACSM3 ACTR3B ADA2 ADAM11 ADAM12 ADAM19 ADAM23 ADAM8 ADAM9 ADAMDEC1 ADAMTS12 ADAMTS15 ADAMTS2 ADAMTS20 ADAMTS5 ADAMTS7 ADAMTSL1 ADAP2 ADCY1 ADCY5 ADCY7 ADD2 ADGRB1 ADGRB2 ADGRB3 ADGRE2 ADGRE3 ADGRE5 ADGRG3 ADGRG6 ADGRL1 ADGRV1 ADM ADPRH ADRA2C AEBP1 AFAP1L1 AFF3 AGAP1 AGAP2 AGPAT2 AGTRAP AHR AICDA AIF1 AIFM3 AIM2 AJAP1 AJM1 AK5 AKAP5 AKAP6 AKR1A1 AKR1B15 AKR1C1 AKR1C3 ALDH1A3 ALDH1L2 ALDH3B1 ALDH5A1 ALDOC ALOX15B ALOX5 ALOX5AP ALPK2 AMER2 AMIGO1 AMOT AMPH ANG ANK2 ANK3 ANKRD1 ANKRD13B ANKRD36B ANKS1B ANO4 ANPEP ANTXR2 ANXA1 ANXA2 ANXA5 AOAH AOC1 AOX1 AP3B2 APBA1 APBA2 APBB1 APC APLP1 APOBEC3C APOBR APOC1 APOL1 APOL4 APOL6 APRT AQP9 ARAP2 AREG ARFGEF3 ARHGAP15 ARHGAP18 ARHGAP25 ARHGAP30 ARHGAP32 ARHGAP4 ARHGAP44 ARHGAP45 ARHGAP9 ARHGDIB ARHGDIG ARHGEF19 ARHGEF4 ARHGEF9 ARL11 ARL4C ARMH4 ARNT2 ARPC1B ARPP21 ARSD ASAH1 ASIC1 ASPA ASPHD1 ASPM ASPN ASRGL1 ATCAY ATF3 ATF5 ATG16L2 ATL1 ATP1A2 ATP1B1 ATP2B2 ATP2B3 ATP6V0A4 ATP6V0D2 ATP6V0E1 ATP6V0E2 ATP6V1G2 ATP8A1 ATP8A2 ATP8B1 ATP9A ATRNL1 AUTS2 B2M B3GALT2 B3GAT1 B3GNT8 B4GALNT1 B4GALNT4 B4GALT1 B4GALT6 B4GAT1 BACE2 BAIAP3 BATF BAX BCAN BCAT1 BCL2A1 BCL7A BEX1 BEX2 BEX5 BGN BICC1 BIN1 BIN2 BLK BLVRB BMERB1 BMF BMP1 BMP2 BMP4 BNC2 BRCA2 BRI3 BRINP1 BRSK1 BSN BST1 BTBD19 BTBD3 BTBD8 BTG1 BTK BTN3A2 C11orf87 C12orf76 C14orf132 C16orf54 C1QA C1QB C1QC C1QL3 C1QTNF4 C1R C1RL C1S C1orf162 C1orf216 C2 C2orf72 C2orf80 C3AR1 C3orf70 C5AR1 C5AR2 C7 C9 CA11 CA12 CABLES1 CABP1 CACNA1E CACNA1I CACNA1S CACNA2D1 CACNA2D3 CACNB1 CACNG7 CADM2 CALCA CALCRL CALHM2 CALM1 CALM3 CALR CALU CALY CAMK1D CAMK2A CAMK2B CAMK2G CAMK2N1 CAMK2N2 CAMK4 CAMKK1 CAMTA1 CAP2 CAPG CARD16 CARD6 CARNS1 CASKIN1 CASP1 CASP6 CASP8 CASTOR2 CATSPER1 CAV1 CAVIN1 CBS CCDC136 CCDC197 CCDC69 CCDC71L CCDC80 CCK CCL14 CCL16 CCL18 CCL2 CCL5 CCL7 CCN1 CCN2 CCN4 CCND1 CCP110 CCR1 CCR2 CCR3 CCR5 CCRL2 CCSAP CD109 CD14 CD151 CD163 CD163L1 CD164 CD180 CD1A CD1D CD2 CD200 CD200R1 CD207 CD209 CD248 CD27 CD274 CD276 CD28 CD300A CD300LB CD300LF CD33 CD36 CD37 CD3E CD3G CD4 CD44 CD48 CD5 CD52 CD53 CD59 CD63 CD68 CD7 CD72 CD74 CD79A CD80 CD84 CD86 CD8A CD93 CD96 CDC42EP5 CDCP1 CDH11 CDH15 CDK1 CDK14 CDK5R1 CDKL5 CDKN2B CDKN2D CDO1 CEACAM4 CEBPB CECR2 CELF3 CELF4 CELF5 CELSR1 CELSR2 CEMIP CEND1 CENPF CENPV CEP170B CEP55 CERCAM CES1 CES4A CFD CFI CGAS CGREF1 CHD5 CHEK2 CHGA CHGB CHI3L1 CHIT1 CHN1 CHRNA7 CHST1 CHST13 CHST14 CIROZ CISH CIT CITED2 CKAP2L CKAP4 CKB CLASP2 CLCN4 CLDN23 CLDN7 CLEC10A CLEC11A CLEC2B CLEC4E CLEC5A CLEC7A CLIC1 CLIC2 CLIP3 CLN3 CLSTN2 CLSTN3 CMKLR1 CMTM3 CMTM4 CMTM6 CMTM7 CNIH2 CNKSR2 CNN2 CNP CNR2 CNTN2 CNTNAP1 CNTNAP2 COL11A1 COL12A1 COL13A1 COL14A1 COL15A1 COL18A1 COL1A1 COL1A2 COL22A1 COL3A1 COL4A1 COL4A2 COL5A1 COL5A2 COL6A1 COL6A2 COL6A3 COL8A1 COL9A1 COL9A3 COLEC12 COLGALT1 COMP COPZ2 CORO2B CORO6 COTL1 COXFA4L3 CPA3 CPEB3 CPLX1 CPLX2 CPM CPN2 CPNE5 CPNE6 CPT1C CPVL CPXM1 CPXM2 CR1 CRACDL CRACR2A CREB3L1 CREG1 CREG2 CRMP1 CRTAM CRTC1 CRYBG1 CRYBG2 CSF3R CSPG5 CSRNP3 CST7 CSTA CSTB CTHRC1 CTLA4 CTNNA2 CTSA CTSB CTSC CTSD CTSE CTSK CTSL CTSS CTSZ CTTNBP2 CTXN1 CTXND1 CX3CR1 CXCL10 CXCL12 CXCL16 CXCL5 CXCL6 CXCL9 CXCR1 CXCR2 CXCR4 CYBA CYBB CYFIP2 CYP1B1 CYP27A1 CYP2S1 CYP4A11 CYTH4 CYTIP DAAM2 DAB2 DACT3 DAPP1 DBNDD2 DCBLD2 DCN DDAH1 DDB2 DDIT4 DDN DDOST DDR2 DEFA3 DENND1C DENND2D DENND5B DENND6B DGKB DGKI DGKZ DHRS3 DIPK1B DIRAS1 DIRAS2 DKK1 DKKL1 DLG2 DLG3 DLG4 DLGAP1 DLGAP3 DMTN DNAJB1 DNAJC12 DNAJC5B DNAJC6 DNASE1L1 DNASE2 DNM1 DNM3 DOC2A DOCK11 DOCK2 DOCK3 DOK1 DOK2 DOK3 DOK6 DPEP2 DPP4 DPT DPYSL4 DRAM1 DSC2 DSE DTX2 DTX4 DUSP1 DUSP2 DUSP26 DUSP8 DYNC1I1 DZIP1 DZIP3 E2F8 EBF2 ECM1 ECSCR EDEM1 EDEM2 EEF1AKMT3 EFEMP1 EFEMP2 EFHD1 EFNA4 EFR3B EHD4 EID2B EIF4EBP1 ELAPOR2 ELAVL3 ELF4 ELFN2 ELK3 ELMOD1 ELOVL2 ELOVL4 EMB EMILIN1 EMILIN2 EML5 EMP1 EMP3 ENC1 ENG ENHO ENO2 ENOX1 ENPP1 ENPP2 ENPP7 ENTPD7 EPB41L1 EPB41L4B EPHA4 EPHB6 EPN2 EPPK1 EPX ERAP2 ERC2 EREG ERMN ERN1 ERRFI1 ESM1 ESPNL ETHE1 ETNPPL ETS1 EVA1B EVI2B EVI5L EXOC3L2 EXOC6B F11R F13A1 F2R F2RL2 F2RL3 FAAH FABP4 FAH FAIM2 FAM107A FAM110B FAM111B FAM114A1 FAM131B FAM13C FAM161A FAM163B FAM167B FAM171A1 FAM171A2 FAM171B FAM20A FAM20C FAM217B FAM222A FAP FBLIM1 FBLN1 FBLN2 FBN1 FBN3 FBP1 FBXL16 FBXO27 FBXO32 FBXO41 FBXO44 FCER1A FCER1G FCGR2A FCGR2B FCGR3A FCGR3B FCGRT FCHO1 FCMR FCRL2 FCRL3 FERMT3 FEZ1 FGD2 FGD3 FGF12 FGF13 FGF7 FGFR3 FGR FHL2 FHL3 FKBP10 FKBP5 FKBP7 FLNA FLVCR2 FMO2 FMO3 FMOD FN1 FN3K FNDC1 FNDC3B FOLR2 FOSB FOXC2 FOXD1 FOXD2 FOXL1 FOXM1 FOXO6 FPR1 FPR2 FPR3 FRMD6 FRMPD1 FRRS1 FRRS1L FRZB FSD1 FSTL1 FSTL3 FTL FUCA1 FUCA2 FUOM FUT9 FYB1 FZD2 FZD4 G0S2 G6PD GAA GABBR1 GABBR2 GABRA2 GABRB1 GABRB2 GALM GALNT5 GAPT GARNL3 GAS1 GAS2L3 GATA6 GBE1 GBP1 GBP3 GBP5 GCLM GCNT1 GDA GDAP1 GDF15 GDPD1 GFPT2 GGT5 GJA3 GJB6 GK GLA GLB1 GLIPR1 GLMP GLRB GLRX GLS2 GM2A GMFG GNA15 GNAI1 GNAL GNAO1 GNAZ GNG2 GNG3 GNG4 GNG5 GNS GOLGA8B GOT1 GPAM GPAT3 GPC6 GPHN GPNMB GPR132 GPR15 GPR160 GPR162 GPR174 GPR183 GPR27 GPR37 GPR65 GPRASP1 GPRASP2 GPRASP3 GPRC5B GPRIN1 GPSM2 GPSM3 GPX3 GPX8 GRAMD1B GRAP2 GRIA1 GRIA2 GRIA3 GRIN1 GRIN2B GRM3 GRM5 GRN GSDMA GUCY1B1 GUSB GYPC GZMK H1-3 H1-5 H2AC11 H2AC12 H2AC13 H2AC14 H2AC16 H2AC4 H2BC11 H2BC12 H2BC13 H2BC17 H2BC9 H3C10 H3C11 H3C12 H3C2 H3C3 H3C7 H4C1 H4C13 H4C6 H4C9 HABP4 HAVCR2 HBA1 HBA2 HCAR3 HCK HCLS1 HCN2 HCST HDAC11 HEATR9 HELZ2 HES5 HEXA HEXB HFE HGF HHIP HIC1 HIP1R HK2 HK3 HLA-A HLA-B HLA-C HLA-DMA HLA-DMB HLA-DOA HLA-DPA1 HLA-DPB1 HLA-DQA1 HLA-DQA2 HLA-DQB1 HLA-DQB2 HLA-DRA HLA-DRB1 HLA-DRB5 HMCN1 HMGA2 HMOX1 HOMER1 HOXA1 HOXA10 HOXB2 HOXB3 HOXB7 HPCA HPCAL4 HPSE HRH4 HS3ST2 HS3ST3A1 HS3ST3B1 HSD11B1L HSD3B7 HSPA12A HSPA1A HSPA1B HSPA4L HSPA5 HSPA6 HSPB1 HSPG2 HTR2A HTRA3 HTRA4 HYAL2 IBSP ICA1 ICA1L ICAM1 ICAM3 ICAM5 IDH1 IDO2 IDS IER2 IER3 IER5L IFI30 IFITM2 IFNAR2 IFNGR2 IGF2 IGF2BP2 IGF2R IGFBP2 IGFBP4 IGFBP5 IGFBP6 IGFBP7 IGLL5 IGSF6 IGSF8 IKBIP IKZF1 IKZF3 IL10 IL10RA IL12RB1 IL15 IL18 IL1R1 IL1R2 IL1RAPL1 IL1RN IL27 IL2RA IL2RB IL4I1 IL7R IMPA2 INA INMT INPP5F INSYN1 IPCEF1 IQGAP2 IQSEC2 IQSEC3 IRAK1 IRAK3 IRF4 IRF5 IRF8 IRGM IRX3 ISLR ITGA11 ITGA4 ITGA5 ITGAD ITGAE ITGAL ITGAM ITGAX ITGB1 ITGB2 ITGB5 ITGBL1 ITIH2 ITK ITM2C ITPKA ITPRIP ITPRIPL2 JAKMIP1 JAKMIP2 JAKMIP3 JAML JCHAIN JPH4 KALRN KBTBD11 KCNA2 KCNAB1 KCNB1 KCNC2 KCNE1 KCNE3 KCNE4 KCNF1 KCNH3 KCNH8 KCNIP2 KCNJ3 KCNJ5 KCNK1 KCNK5 KCNK6 KCNN1 KCNQ2 KCNQ3 KCNQ5 KDELR2 KDELR3 KHDRBS2 KIAA0513 KIAA1549L KIF1A KIF1B KIF21A KIF21B KIF23 KIF3A KIF3C KIF5A KIF5C KIFC2 KIR3DL2 KIRREL1 KLC2 KLF4 KLF6 KLHL23 KLHL6 KLRB1 KLRD1 KMO KNDC1 KRT1 KRT18 KRT36 KRT73 KRT80 KYNU L1CAM L1TD1 LACTB LAIR1 LAMA2 LAMA4 LAMB1 LAMC1 LAMC3 LAMP1 LAMP3 LAMP5 LANCL1 LANCL2 LAPTM5 LASP1NB LAX1 LCK LCP1 LCP2 LDB3 LDHA LGALS1 LGALS3 LGALS3BP LGALS9 LGI3 LGMN LHFPL2 LHX2 LILRA6 LILRB3 LILRB4 LILRB5 LIMD1 LIMS1 LINGO1 LIPA LITAF LMCD1 LMNA LMO3 LMTK1 LMTK2 LMTK3 LONRF2 LOX LOXL1 LOXL2 LOXL4 LPA LRATD1 LRP3 LRP4 LRRC10B LRRC17 LRRC25 LRRC4 LRRC4B LRRC7 LRRC73 LRRC8B LRRN1 LRRN4CL LRRTM2 LSAMP LSP1 LST1 LTA LTB4R LTBP2 LTBR LTF LUM LXN LY6H LY75 LY96 LYN LYNX1 LYPD6B LYVE1 LYZ LZTS3 MACROH2A1 MAFB MAGEE1 MAGI1 MAGI2 MALL MAMDC2 MAN1A1 MAN2B1 MANEAL MANF MAP1A MAP2 MAP3K10 MAP3K7CL MAP3K8 MAP4K1 MAP6D1 MAP7 MAP7D2 MAP9 MAPK10 MAPK13 MAPK8IP1 MAPK8IP2 MAPK8IP3 MAPRE3 MAPT MARCO MARK1 MARVELD1 MAST1 MAST3 MBOAT1 MBP MCL1 MCOLN1 MCOLN2 MCUB MDFI MDFIC MEDAG MEGF6 MERTK METRNL MFAP4 MFNG MFSD1 MFSD6 MGAM MGAT1 MGAT3 MGAT5B MGP MIA MICB MICU3 MITF MKI67 MME MMP1 MMP11 MMP12 MMP14 MMP16 MMP17 MMP19 MMP2 MMP25 MMP7 MMP9 MMRN1 MNDA MOAP1 MOB1A MOBP MPEG1 MPP1 MPP2 MPZL2 MR1 MRC1 MRC2 MRO MS4A1 MS4A4A MS4A4E MS4A6A MS4A7 MSC MSN MSR1 MSX2 MT3 MTHFD2 MTMR7 MTURN MUC1 MUC13 MVP MXD1 MXRA5 MXRA8 MYADM MYC MYD88 MYDGF MYEF2 MYEOV MYH10 MYL12A MYO18B MYO1F MYO1G MYOF MYORG MYRF MYT1L MZB1 NABP1 NACAD NAGA NAGLU NAIP NALCN NALF1 NAMPT NAP1L2 NAP1L3 NAP1L5 NAPB NAV3 NBEA NBPF10 NCAM1 NCAM2 NCAPG NCCRP1 NCDN NCF1 NCF2 NCF4 NCKAP1L NCS1 NDC80 NDFIP2 NDRG2 NDRG3 NDRG4 NECAB1 NECAB2 NECAP2 NECTIN1 NECTIN2 NECTIN4 NEDD4L NEFH NEFL NEFM NEGR1 NELL2 NETO1 NEU1 NEURL1 NFAM1 NFASC NFKB1 NFKB2 NGEF NGF NGFR NIBAN2 NID1 NID2 NINJ1 NIPAL3 NKAIN2 NKG7 NKX3-2 NKX6-1 NKX6-2 NLGN3 NLRC4 NLRC5 NLRP6 NMI NMNAT2 NNAT NNMT NOD2 NOP10 NOVA2 NOX4 NPC2 NPIPB5 NPL NPM2 NPTX1 NPTXR NQO1 NR1H3 NRBF2 NRGN NRM NRN1 NRP1 NRP2 NRROS NRSN1 NRXN1 NRXN2 NRXN3 NSF NSG2 NSMF NT5DC4 NTNG2 NUDT10 NUF2 NUPR1 NUTM2A NXF3 NYAP1 OGN OLFM1 OLFML1 OLFML2B OLFML3 OLIG1 OLIG2 OMG OPALIN OPCML OPHN1 OPN3 ORAI1 OSCAR OSGIN1 OSM OSMR OSR1 OSTC OXR1 OXTR P2RY12 P2RY6 P2RY8 P4HA1 P4HA2 P4HB PABPC1 PACSIN1 PAIP2B PAK3 PALM PALM2AKAP2 PANX2 PAPPA PAPSS2 PARP15 PARVG PAX7 PAX9 PCBP4 PCDH10 PCDH7 PCDH9 PCK2 PCLAF PCLO PCNX2 PCOLCE PCOLCE2 PCSK1N PCSK9 PDCD1 PDCD1LG2 PDE1A PDE1C PDE2A PDE6B PDE6G PDGFC PDGFRL PDIA3 PDIA4 PDIA5 PDIA6 PDLIM1 PDLIM2 PDLIM3 PDPN PDXP PDZD2 PDZD4 PEAK3 PEG10 PEG3 PET117 PEX5L PFN1 PGAP1 PGAP4 PGBD5 PGD PGM2L1 PHACTR3 PHETA2 PHF24 PHLDA1 PHLPP1 PHYHIP PI4K2B PIANP PIK3AP1 PIK3CG PIK3R5 PIK3R6 PILRA PIM1 PITPNM3 PKHD1 PLA2G15 PLA2G2D PLA2G7 PLAU PLAUR PLBD1 PLCB1 PLCL1 PLEK PLEKHA4 PLEKHG2 PLEKHG3 PLEKHH1 PLEKHN1 PLEKHO2 PLEKHS1 PLIN2 PLIN3 PLLP PLOD1 PLOD2 PLOD3 PLP2 PLPPR1 PLPPR3 PLPPR4 PLTP PLVAP PLXNA4 PLXNB1 PLXNB3 PLXNC1 PLXND1 PNCK PNMA2 PNMA3 PNMA6A PNMA8A PNMA8B PNMA8C PODNL1 PODXL2 POGLUT3 POSTN POU3F3 PPARG PPBP PPFIA2 PPFIA3 PPFIA4 PPIB PPIC PPM1E PPM1H PPP1R16B PPP1R18 PPP1R3B PPP1R9A PPP2R2B PPP2R2C PPP3CA PPP4R4 PRDM1 PRDM8 PRDX4 PREPL PRF1 PRKAA2 PRKAR1B PRKCB PRKCE PRKCG PRKCZ PRLHR PROM1 PROS1 PRR18 PRR23B PRR36 PRRG2 PRRT1 PRRT2 PRRX1 PRSS23 PRSS36 PRSS55 PSAP PSD PSD3 PSMB10 PSMB8 PSMB9 PSRC1 PSTPIP1 PTAFR PTGDR PTGER2 PTGER4 PTGIS PTK2 PTK7 PTPN22 PTPN6 PTPN7 PTPRC PTPRD PTPRN PTPRN2 PTPRS PTX3 PURG PXDC1 PXDN PXN PYCARD PYCR1 PYGL PYHIN1 QDPR R3HDM1 RAB11FIP1 RAB11FIP4 RAB13 RAB20 RAB27A RAB27B RAB32 RAB38 RAB3A RAB40B RAB42 RAB44 RAB5IF RAB6B RAB7B RAC2 RAI14 RANBP3L RAP1GAP RAP1GAP2 RAP2B RAPGEF4 RAPGEFL1 RARA RARRES1 RARRES2 RASAL1 RASAL3 RASD2 RASGRF1 RASGRF2 RASGRP1 RASGRP4 RASL10A RASL10B RASSF3 RBFOX1 RBM47 RBMS1 RBP1 RCAN2 RCC1 RCN1 RCN3 RDH10 REEP2 REEP4 RELB RENBP REPS2 RERGL RFLNB RGS11 RGS13 RGS19 RGS2 RGS4 RGS7 RGS7BP RHBDL1 RHOD RHOH RHPN1 RILPL2 RIMS1 RIMS2 RIMS3 RIMS4 RIN3 RIPK3 RIPK4 RNASE2 RNASE6 RNF112 RNF135 RNF157 RNF208 RNFT2 RNPEP RNPEPL1 ROGDI ROR2 RORB RP2 RPL22L1 RPLP0 RPN2 RPRML RPS2 RPS27L RREB1 RTL9 RTN1 RTN3 RTP5 RUBCNL RUFY3 RUNDC3A RUNX1 RUNX2 RUNX3 S100A10 S100A11 S100A12 S100A4 S100A6 S100A8 S100A9 S1PR2 S1PR3 S1PR4 SAMD9 SAMHD1 SAMSN1 SAPCD2 SASH3 SCAI SCAMP5 SCARA5 SCG3 SCG5 SCIMP SCN2A SCN2B SCN3B SCN8A SCNN1A SCPEP1 SCRT1 SDC1 SDCBP SDS SDSL SEC14L5 SEC24D SEC61A1 SEC61A2 SECTM1 SEL1L3 SELL SELP SEMA3C SEMA3G SEMA6D SERP2 SERPINA1 SERPINB1 SERPINB2 SERPINB8 SERPINE1 SERPINF1 SERPING1 SERPINH1 SERPINI1 SERTAD1 SERTAD3 SEZ6L SEZ6L2 SFRP2 SFRP4 SGIP1 SGMS2 SH2B3 SH2D2A SH2D4B SH3BGRL3 SH3GL2 SH3GL3 SH3PXD2B SH3TC1 SHANK1 SHC1 SHC2 SHC3 SHISA4 SHISA7 SHISAL1 SHKBP1 SHTN1 SIGLEC1 SIGLEC10 SIGLEC7 SIGLEC9 SIK3 SIM1 SINHCAF SIRPB1 SIRPB2 SIT1 SIX1 SIX4 SLA SLAMF6 SLAMF7 SLAMF8 SLC11A1 SLC12A2 SLC12A5 SLC15A1 SLC15A2 SLC15A3 SLC16A10 SLC16A3 SLC16A5 SLC16A6 SLC17A7 SLC17A9 SLC1A2 SLC1A4 SLC1A5 SLC22A17 SLC22A2 SLC24A2 SLC24A3 SLC25A18 SLC25A22 SLC25A23 SLC25A24 SLC25A27 SLC25A4 SLC25A43 SLC2A10 SLC2A13 SLC2A9 SLC37A2 SLC38A7 SLC39A1 SLC39A14 SLC39A8 SLC40A1 SLC43A3 SLC46A3 SLC49A3 SLC4A10 SLC4A3 SLC4A8 SLC60A1 SLC66A3 SLC67A1 SLC6A1 SLC6A17 SLC6A6 SLC7A14 SLC7A7 SLC7A8 SLC8A1 SLC8A2 SLC9A6 SLCO1A2 SLCO2A1 SLFN11 SLFN12 SLIT1 SLITRK1 SLITRK2 SLITRK4 SLPI SMCO4 SMIM10L2A SMIM3 SMIM36 SMPDL3A SNAI1 SNAI2 SNAP25 SNAP91 SNCB SNPH SNRPN SNTA1 SNTB1 SNX20 SNX22 SOAT1 SOBP SOD2 SOWAHA SOX5 SOX8 SP9 SPARC SPARCL1 SPATA32 SPECC1 SPHK1 SPI1 SPN SPOCD1 SPOCK3 SPON2 SPP1 SPRY1 SPSB1 SPTBN2 SPTBN4 SQOR SQSTM1 SRCIN1 SRGAP3 SRGN SRPX2 SSC5D SSR2 SSR4 SST SSX2IP ST14 ST18 ST3GAL1 ST8SIA4 STAB1 STAT5A STC2 STEAP1 STEAP3 STEAP4 STING1 STK10 STK17B STK39 STMN1 STMN2 STMN3 STMN4 STON1 STON2 STOX1 STOX2 STRA6 STUM STX11 STX1A STX1B STXBP1 STXBP2 SUCNR1 SULF1 SULF2 SULT1C2 SULT4A1 SURF4 SV2A SV2B SYK SYN1 SYN2 SYNGAP1 SYNGR1 SYNGR3 SYNJ1 SYP SYT1 SYT11 SYT13 SYT16 SYT4 SYT5 SYT7 SYT8 SYTL3 SYTL5 TACC3 TAFA5 TAGAP TAGLN2 TAGLN3 TARS3 TASL TBC1D2 TBX21 TBXA2R TBXAS1 TCEAL7 TCIRG1 TCL1A TCN2 TDP2 TDRD15 TEF TEKTIP1 TENM3 TENT5A TENT5B TENT5C TES TFCP2L1 TFEC TFPI TFPI2 TGFB1 TGFBI TGFBR2 TGIF1 THBD THBS1 THBS2 THEMIS2 THRA THRB TIFAB TIMP1 TLN2 TLNRD1 TLR1 TLR2 TLR8 TM4SF18 TM4SF19 TMC8 TMCC2 TMCO4 TMED9 TMEFF1 TMEFF2 TMEM102 TMEM106A TMEM130 TMEM140 TMEM144 TMEM150A TMEM150B TMEM151A TMEM151B TMEM154 TMEM176A TMEM176B TMEM178A TMEM204 TMEM235 TMEM236 TMEM25 TMEM278 TMEM35A TMEM37 TMEM45A TMEM59L TMEM71 TMEM8B TMOD2 TMSB4X TNC TNFAIP8 TNFRSF10C TNFRSF10D TNFRSF11B TNFRSF12A TNFRSF14 TNFRSF19 TNFRSF1A TNFRSF1B TNFSF13B TNFSF15 TNFSF8 TNIK TNN TNR TNS4 TNXB TOM1L2 TOP2A TOR4A TP53I3 TP53TG5 TP63 TPM4 TPP1 TPPP TPRG1 TPSAB1 TPSB2 TPT1 TRAM1 TRAM2 TRAT1 TREM1 TREM2 TRIAP1 TRIB3 TRIM2 TRIM37 TRPM8 TRPV2 TRPV4 TSC22D3 TSKS TSKU TSPAN18 TSPAN4 TSPO TSPOAP1 TSPYL4 TTBK1 TTLL11 TTLL7 TTYH1 TTYH2 TTYH3 TUB TUBA1C TUBA4A TUBB2A TUBB4A TUBG2 TXNRD1 TYMP TYROBP UBASH3A UBE2C UCHL1 UCP2 UGCG UGDH UNC13A UNC13C UNC13D UNC5C UNC80 UNC93B1 USP11 USP54 VAMP2 VAMP5 VAMP8 VASP VAT1 VAV3 VCAM1 VCAN VDR VEGFA VENTX VGLL3 VIM VKORC1 VMO1 VMP1 VNN1 VNN2 VSIG4 VSNL1 VSTM2B VSTM2L VWF VXN WAS WASF1 WASF3 WDFY4 WDR17 WDR47 WEE1 WIPF3 WNK2 WNT2 WNT4 WNT5A XBP1 XKR3 YBX1 YPEL1 YWHAH ZAP70 ZBED2 ZBP1 ZBTB18 ZC3H12D ZCCHC12 ZDBF2 ZFP36L2 ZG16B ZMYND15 ZNF138 ZNF217 ZNF365 ZNF483 ZNF519 ZNF536 ZNF540 ZNF559-ZNF177 ZNF600 ZNF711 ZNF853 ZYG11A ZYX

Column: 41598_2019_54845_MOESM3_ESM.xlsx-protein_coding_genes-Supplementary_data_2_Differentially_expressed_PCGs_found_on_CCM_susceptibility_locus
Caption: DE lncRNAs and 163 DE PCGs that map to three CCM mutated loci (CCM1: 7q11-q**2**)  Supplementary data 2
Genes (159): ABCB4 ACHE ACTL6B AEBP1 AMPH ANLN AOAH ARPC1B ASNS AUTS2 BLVRA BRI3 C3orf70 C3orf80 CACNA2D1 CALN1 CAMK2B CAMK2N2 CASTOR2 CCDC71L CCL24 CCL26 CD36 CDHR3 CHRD CLCN2 COL1A2 COL26A1 CPVL CRHR2 CYP3A43 DGKG DLX6 DTX2 DYNC1I1 EEF1AKMT4 ELAPOR2 EPHB3 EPHB4 FAM131A FGL2 FNDC3B FZD9 GALNT17 GHSR GNAI1 GNG11 GPNMB GPR141 GPR149 GPR160 GPR22 GRM3 GSDME GUSB HECW1 HGF HOXA1 HOXA10 HOXA2 HOXA3 HOXA4 HOXA5 HOXA7 HOXA9 HSPB1 IGF2BP2 IGF2BP3 IL6 INMT IQCJ KCNAB1 KCNMB2 KLHL6 LAMP3 LIPH LMTK2 LPP LRRC17 LRRC31 LRRD1 LXN MAGI2 MAP6D1 MATCAP2 MCF2L2 MECOM MFSD1 MLXIPL MME MTURN MYL7 MYO1G NAMPT NAPEPLD NCF1 NEUROD6 NFE2L3 NME8 NOD1 NPY NYAP1 PALS2 PCLO PCOLCE PDE1C PEG10 PEX5L PIK3CG PILRA PLCH1 PLOD3 PON1 POR PPP1R9A PTPN12 PTX3 RAMP3 RAP2B RARRES1 RHBDD2 RPL22L1 RTP4 SAMD9 SAMD9L SCHIP1 SEMA3D SERPINE1 SERPINI1 SERPINI2 SFRP4 SHOX2 SI SLC26A4 SLC7A14 SLITRK3 SMC4 SRRM3 SST STEAP1 STEAP4 STK17A STK31 STX1A TFPI2 THPO TIPARP TMEM130 TNIK TRIL TRIM56 TRIM59 VEPH1 VPS37D VWA5B2 WIPF3 ZNF138 ZNF273 ZNF804B

Column: 41598_2019_54845_MOESM3_ESM.xlsx-protein_coding_genes-Unnamed_3
Caption: DE lncRNAs and 163 DE PCGs that map to three CCM mutated loci (CCM1: 7q11-q**2**)  Supplementary data 2
Genes (157): ABCB4 ACHE ACTL6B AEBP1 AMPH ANLN AOAH ARPC1B ASNS AUTS2 BLVRA BRI3 C3orf70 C3orf80 CACNA2D1 CALN1 CAMK2B CAMK2N2 CASTOR2 CCDC71L CCL24 CCL26 CD36 CDHR3 CHRD CLCN2 COL1A2 COL26A1 CPVL CRHR2 CYP3A43 DGKG DLX6 DTX2 DYNC1I1 EEF1AKMT4 ELAPOR2 EPHB3 EPHB4 FAM131A FGL2 FNDC3B FZD9 GALNT17 GHSR GNAI1 GNG11 GPNMB GPR141 GPR149 GPR160 GPR22 GRM3 GSDME GUSB HECW1 HGF HOXA1 HOXA10 HOXA2 HOXA3 HOXA4 HOXA5 HOXA7 HOXA9 HSPB1 IGF2BP2 IGF2BP3 IL6 INMT IQCJ KCNAB1 KCNMB2 KLHL6 LAMP3 LIPH LMTK2 LPP LRRC17 LRRC31 LRRD1 LXN MAGI2 MAP6D1 MATCAP2 MCF2L2 MECOM MFSD1 MLXIPL MME MTURN MYL7 MYO1G NAMPT NAPEPLD NCF1 NEUROD6 NFE2L3 NME8 NOD1 NPY NYAP1 PCLO PCOLCE PDE1C PEG10 PEX5L PIK3CG PILRA PLCH1 PLOD3 PON1 POR PPP1R9A PTPN12 PTX3 RAMP3 RAP2B RARRES1 RHBDD2 RPL22L1 RTP4 SAMD9 SAMD9L SCHIP1 SEMA3D SERPINE1 SERPINI1 SERPINI2 SFRP4 SHOX2 SI SLC26A4 SLC7A14 SLITRK3 SMC4 SRRM3 SST STEAP1 STEAP4 STK17A STK31 STX1A TFPI2 THPO TIPARP TMEM130 TNIK TRIL TRIM56 TRIM59 VEPH1 VPS37D VWA5B2 WIPF3 ZNF138 ZNF804B

Column: 41598_2019_54845_MOESM4_ESM.xlsx-LBX2-AS1-Supplementary_data_3_Co-expressed_DE_PCGs_with_top_lncRNA_LBX2-AS1; 41598_2019_54845_MOESM4_ESM.xlsx-LBX2-AS1-Unnamed_1
Caption: There were 240 and 1**3**  Supplementary data 3
Genes (240): ABHD3 ABRACL ADPGK AGPAT2 AKR1A1 ALDH16A1 ALDH3B1 ANXA2 APOC1 ARHGAP11A ARHGAP18 ARHGAP25 ARHGAP30 ARHGAP4 ARL11 ARPC1B ARPC3 ARPC5 ATG16L2 ATP6V0D2 ATP6V0E1 BAK1 BAX BIN2 BLVRB BORA BRI3 C1orf162 C9 CAPZA1 CCNYL1 CCR1 CD180 CD36 CD53 CD63 CDCP1 CELSR1 CENPE CENPU CEP152 CEP55 CHEK2 CIB1 CKLF CLDN7 CMKLR1 CMTM7 COLGALT1 CORO1B CRYBG1 CSTB CTSA CTSB CTSD CTSZ DCBLD1 DDOST DDX39A DDX60L DEF6 DOK2 DPP4 DPP9 DTX3L EHBP1L1 EIF4EBP1 EMILIN2 ERAP1 ERGIC1 ETHE1 FABP5 FAM78A FCER1G FCGRT FERMT3 FES FLII FPR3 FUCA1 FUCA2 FYB1 GAA GALM GLA GLB1 GLMP GMIP GNS GRN GSTO1 GTSE1 GUCD1 GUSB H4C13 HAVCR2 HEXA HEXB HM13 HSPA1A HSPA6 HTATIP2 IFNGR2 IGF2R IKBKE IL10RA ITGAM KCNE1 KDELR1 KMO LACTB LAMP1 LCP1 LGALS1 LGALS9 LGMN LILRA6 LILRB3 LIMD1 LIMS1 LSP1 LYPLA1 M6PR MACROH2A1 MAFB MAPKAPK3 MARVELD1 MCUB MGAT1 MICB MKI67 MLXIP MOGS MOSPD1 MPP1 MSR1 MTFR2 MYO7A NABP1 NANS NBPF10 NEU1 NLRC4 NOP10 NPC2 NR1H3 NRP2 NTAN1 NUCB1 OPN3 ORAI3 ORMDL2 OS9 OSCAR OSTM1 P2RX4 P4HB PABPC1 PARP14 PFN1 PGAP6 PIK3R6 PLOD3 PLXNC1 POLQ PPM1M PTAFR PTER PTPN6 RAB32 RAD51AP1 RCC1 REEP4 RIPK3 RNF135 RNF213 RNPEP RPN1 RPN2 S100A11 SAMHD1 SASH3 SEC31A SHMT2 SIGLEC15 SIGLEC7 SIGLEC9 SLA SLAMF8 SLC16A5 SLC17A5 SLC20A1 SLC25A24 SLC36A1 SLC37A2 SLC43A3 SLC49A3 SLC52A2 SLC67A1 SLC7A7 SMCO4 SNX20 SPI1 STAC3 STAT6 STK10 STXBP2 TACC3 TALDO1 TASL TBC1D2 TCF19 TCIRG1 TDP2 TEC TGFB1 TIMELESS TM4SF19 TMED9 TMEM102 TMEM106A TMEM150A TMEM150B TMEM39A TMSB10 TNFRSF14 TOM1 TOP2A TPP1 TRADD TRIM38 TTC38 TUBA1C TUT7 TXK UNC93B1 VAV3 YBX1 ZDHHC7 ZNF185

Column: 41598_2019_54845_MOESM4_ESM.xlsx-SMIM25-Supplementary_data_3_Co-expressed_DE_PCGs_with_top_lncRNA_SMIM25; 41598_2019_54845_MOESM4_ESM.xlsx-SMIM25-Unnamed_1
Caption: There were 240 and 1**3**  Supplementary data 3
Genes (130): ADAM9 ADAMTS15 ADPGK AIF1 ALDH3B1 APOBR ARHGAP30 ARL11 ARPC3 ASGR2 ATP6V0D2 AURKA BIN2 BST1 C1orf162 CACNA2D4 CALR CAPZA1 CD36 CD53 CDCA2 CDCA8 CDK1 CEP55 CIB1 CLDN23 CORO1B COTL1 CSTB CTSL CYB5R4 DDOST DDX60L DOK2 DPP4 EIF4EBP1 ERO1A ETHE1 ETV6 FAM111B FBP1 FNDC3B FPR3 FYB1 GALM GK GLMP GMIP GNA15 GSTO1 GUSB HCST HEXB HK2 HM13 HSPA1A IFNGR2 IRAK1 KCNE3 KDELR1 KIF14 LACTB LAPTM5 LCP1 LILRB3 LIMS1 LSP1 LYN MACROH2A1 MCUB MGAT1 MLXIP MPEG1 MYL6 MYO1F MYO1G NCF2 NLRC4 NMI NOP10 NUCB1 ORAI3 ORC1 OS9 OSCAR OSTC P4HA1 PCLAF PDIA6 PIK3R5 PLIN2 PTAFR RCC1 RETN RPN2 RPS2 RPS6KA1 S100A11 SASH3 SEC24A SERPINA1 SHKBP1 SIGLEC9 SIRPD SLC25A19 SLC43A3 SLC50A1 SP140 SQOR SSR2 ST8SIA4 STK10 STT3A STXBP2 TACC3 TBC1D8 TCIRG1 TEC THOC6 TIPE2 TMEM140 TMEM51 TMEM87B TOP2A TYROBP UBE2C UNC13D VAV3 WAS ZDHHC12
